Paper: PMC5763137
Source: Rummagene, which extracts columns of genes from supplementary tables. Genes are given as human symbols even where the study used another organism, and not in the table's order.

Column: SCI2017-3892514.nxml--Gene
Genes (10): HGF, RPS5, GAPDH, IL10, VEGFA, IL4, TNF, IFNA1, IL1B, IL6
